Paper: PMC3661550
Source: Rummagene, which extracts columns of genes from supplementary tables. Genes are given as human symbols even where the study used another organism, and not in the table's order.

Column: pone.0063925.s020.doc-0-target_Gene
Caption: small number of enhancer high LD SNPs (65 SNPs) were associated with mRNA levels (**Table S14**)  eQTL analyses on high LD SNPs in enhancers. (DOC)  Click here for additional data file
Genes (13): SSBP4, BANF1, CCDC170, MDM4, CTSW, ZNF404, KCNN4, COX11, UBA52, SETD9, TGFBR2, ELL, PEX14

Column: pone.0063925.s014.doc-0-target_Gene
Caption: by using publicly available datasets [53], [54], [55], [56], [57], [58], [59], [60], [61] (**Table S8**)  eQTL analyses on 76 TSS regional high LD SNPs. (DOC)  Click here for additional data file
Genes (10): MDM4, BANF1, PDE4C, CCDC170, SETD9, COX11, CTSW, ANKRD16, BCL2L15, ELL

Column: pone.0063925.s011.xls-76TSSregionalSNP_nearest24FIN-Table_S5_Differential_expression_analysis_of_the_genes_which_high_LD_TSS_regional_SNPs_reside_in
Caption: expression levels are changed during breast carcinogenesis [39], [40], [41], [42], [43], [44], [45] (**Table S5**)  Differential expression analysis of the genes, which high LD TSS regional SNPs reside in. (XLS)  Click here for additional data file
Genes (13): MAP3K1, ANKRD16, PAX9, TOX3, TET2, CDCA7, ISYNA1, CCDC170, EFEMP2, MLLT10, RANBP9, FGFR2, LGR6

Column: pone.0063925.s008.xls-sheet1-Unnamed_7; pone.0063925.s008.xls-sheet1-Unnamed_14; pone.0063925.s008.xls-sheet1-Unnamed_40
Caption: as revealed by SIFT and PolyPhen protein function prediction software [34], [35] (Fig. 2C, **Table S2**)  Protein function prediction results for missense variants of high LD SNPs. (XLS)  Click here for additional data file
Genes (16): STXBP4, SSBP4, EBF1, PEX14, CCDC170, RANBP9, DCLRE1B, LGR6, ISYNA1, FLACC1, EFEMP2, FOSL1, PAX9, MRPS30, MLLT10, HNF4G

Column: pone.0063925.s016.doc-0-nearest_TSS_Gene_Symbol
Caption: or more coinciding biofeatures, and named them breast cancer enhancer 1 (BCE1) through BCE11 (**Table S10**)  Breast Cancer Enhancer (BCE) regions used for luciferase assays. (DOC)  Click here for additional data file
Genes (7): ZFP36L1, ZMIZ1, MRPS30, NEK10, POU5F1B, PTHLH, FTO

Column: pone.0063925.s010.xls-Sheet1-Unnamed_9
Caption: we studied 76 high LD SNPs, which resided at TSS regions of 25 genes (**Table S4**)  FunciSNP results for TSS regional high LD SNPs. (XLS)  Click here for additional data file
Genes (24): LGR6, CDCA7, CCDC170, DCLRE1B, MLLT10, PTHLH, ANKRD16, ELL, FGFR2, FBH1, PIK3C2B, RANBP9, ISYNA1, PAX9, ANKLE1, MAP3K1, SETD9, STXBP4, TOX3, MDM4, PHTF1, TET2, MRPS30, EFEMP2

Column: pone.0063925.s015.xls-Sheet1-Unnamed_9
Caption: Nine-hundred-and-twenty-one high correlated SNPs (r2≥0.5) were annotated at enhancers (**Table S9**)  FunciSNP results for high LD SNPs in enhancers. (XLS)  Click here for additional data file
Genes (62): NRIP1, PIK3C2B, ABHD8, FTO, TNNT3, RAB3C, LGR6, TBX3, CCDC170, POU5F1B, MRTFA, C11orf68, AQP4, TERT, MDM4, LYPD5, KLF4, RANBP9, DNAJC1, KCNN4, FOSL1, TET2, ARHGEF5, ZFP36L1, NEK10, DLX2, RSBN1, HLF, ISYNA1, SGSM3, CDKN2B, COX11, RAD51B, FOXQ1, BARX2, NOBOX, PHTF1, TCF7L2, PEX14, MRPS30, ELL, PTHLH, TOM1L1, TGFBR2, ANKLE1, FGFR2, ZMIZ1, ATF7IP, AP4B1, CCND1, SETD9, SNX32, SSBP4, HNF4G, USP44, MAP3K1, TENT5A, MLLT10, GDI2, STXBP4, MIER3, ANKRD16
